Source: Rummagene, which extracts columns of genes from supplementary tables. Genes are given as human symbols even where the study used another organism, and not in the table's order.

Genes (6): GDF15 IL20 IL4 IL6 LIF OSM
Column: 41392_2025_Article_2331.nxml-Table_2-Classification

Paper: PMC12795897
